Paper: PMC9875418 (part 3 of 3)
Gene lists read by software from the paper's tables and supplementary files (Rummagene). Names were converted to human gene symbols, whatever the organism studied; row order is not kept.

Column: 12885_2022_Article_10433.nxml--Gene_ID; 12885_2022_Article_10433.nxml--Gene_name
Caption: expression (TPM) value of each gene and examined for correlation with disease-specific survival (Table **1**)  The top 20 genes with a significant correlation between disease-specific survival and expressionMYEOVPLAAT3LDHAZNF488RPSAP52EPS8METFAM111BCCNB2ADGRG6HMGA2AC245041.2SLKARMC10MMP28PRC1CLSPNANXA2P2GTSE1PATL1
Genes (17): MYEOV, ADGRG6, PATL1, ARMC10, LDHA, SLK, ZNF488, PRC1, HMGA2, CCNB2, CLSPN, EPS8, GTSE1, FAM111B, PLAAT3, MMP28, MET
